Source: Rummagene, which extracts columns of genes from supplementary tables. Genes are given as human symbols even where the study used another organism, and not in the table's order.

Genes (7): HDAC1, HDAC2, HDAC3, HDAC4, SIRT1, SIRT2, SIRT3
Column: fimmu-16-1609596.nxml-Table_2-Delactylases

Paper: PMC12206707
